Paper: PMC5945639
Gene lists read by software from the paper's tables and supplementary files (Rummagene). Names were converted to human gene symbols, whatever the organism studied; row order is not kept.

Column: 41467_2018_3962_MOESM8_ESM.xlsx-miR-125b_target_network-Supplementary_Data_5_miR-125b_and_miR-100_target_networks
Caption: To evaluate the nature of the perturbations exerted by miR-100 or miR-12**5**  Supplementary Data 5
Genes (43): ARHGEF2, BAX, BBC3, BCL2L11, CAPN1, CASP3, CASP8, CASP9, CDKN1A, CHEK2, CLDN12, CLDN3, CLDN7, EPB41, FGFR1, IRS2, JUN, MARK2, MCL1, NAPB, PIDD1, PLAGL1, PLCG1, PMAIP1, PML, PPP2R2C, PPP2R5C, PRKCZ, PTPA, RAD17, RPS6KA1, RRM2B, SAFB, SERPINE2, SPTAN1, STX16, TLK2, TNFRSF10B, TNFRSF11B, TP53BP2, TP53I3, TP53INP1, WT1

Column: 41467_2018_3962_MOESM8_ESM.xlsx-miR-100_target_network-Supplementalry_Data_5_miR-125b_and_miR-100_target_networks
Caption: To evaluate the nature of the perturbations exerted by miR-100 or miR-12**5**  Supplementary Data 5
Genes (39): BABAM2, BCL2L11, BRCA1, CAPN10, CASP3, CASP8, CASP9, CCNG1, CDC25A, CHEK2, E2F6, FANCA, FANCE, FGFR1, FRS2, IRS2, MAP4K4, MAPK8, MCL1, MDM4, MLH1, MRE11, NFKB1, NFKB2, PIDD1, PIK3R3, PLAGL1, PLCG1, PMAIP1, PPP2R2C, PPP2R5C, PPP2R5D, PTPA, RAD17, RBL1, RFC1, SLC19A1, TP53INP1, WT1
